Source: Rummagene, which extracts columns of genes from supplementary tables. Genes are given as human symbols even where the study used another organism, and not in the table's order.

Genes (5): MMP8 MPO TNFRSF11A TNFRSF11B TNFSF11
Column: dddt-10-3771.nxml--Unnamed_0
Caption: ASI II groups and between the periodontitis and ASI I groups (P>0.05) (Table 1) (**Table 2**)  Western blot findings of the groupsMean ± SDIL-1βMMP-8RANKRANKLOPGMPO

Paper: PMC5117900
